Source: Rummagene, which extracts columns of genes from supplementary tables. Genes are given as human symbols even where the study used another organism, and not in the table's order.

Genes (5): CD68, CD163, CD8A, CD274, NCAM1
Column: 41467_2025_62386_MOESM1_ESM.pdf-0-CD3

Paper: PMC12322140
